Gene lists read by software from the paper's tables and supplementary files (Rummagene). Names were converted to human gene symbols, whatever the organism studied; row order is not kept.

Genes (10): C3, C4A, SUPT20H, C5, PLAC8, C12orf57, C6, C9, C7, C2
Column: 97320630013067.nxml--Candida_isolates
Caption: result of all six-plant extract for all 15 MDR Candida isolates are presented in (**Table 4**)  MIC of ethanolic plant extracts against MDR Candida isolatesA. indicaC1C2C3C4C5C6C7C8C9C10C11C12C13C14C15MTCCMIC: minimum inhibitory concentration, C1-C15: Candida isolates tested, – : No activity at the concentration of the extracts tested.

Paper: PMC5450247
